Paper: PMC4851692
Source: Rummagene, which extracts columns of genes from supplementary tables. Genes are given as human symbols even where the study used another organism, and not in the table's order.

Column: 10545_2016_9930_MOESM1_ESM.docx-1-Genes_with_decreased_expression_after_C10_treatment_3
Caption: normalised to two housekeeping genes, B2M and BACT. Primer sequences are provided in Table **S1**  (DOCX 404 kb)
Genes (178): AASS ABCC9 ACKR3 ACSM2A ADAMTS5 ADGRG6 ADHFE1 ADM ALDH1A1 ALDH1L2 ALDOC ANXA3 ARHGAP28 ASNS ASPN ASS1 B3GALT2 BMP4 C1R C1S C1orf198 C1orf21 CABCOCO1 CBS CD34 CDA CDC42EP5 CEBPD CEMIP CFH CHAC1 COLEC12 CPA4 CREBRF CTH CXCL12 CYB5A DCN DDIT4 DHRS3 DOCK11 DRAM1 DSTN EDN1 EFEMP1 ENPP2 EPHA4 FAM167B FAXDC2 FBLN1 FIBIN FLRT3 FMO4 FMOD FZD4 GAS1 GBP4 GCNT4 GFRA1 GJA1 GPC6 GPRC5A GYPC HEG1 ICAM1 IFI6 IFIT1 IFITM1 IGFBP3 IGFBP5 IGFBP6 IRAK1BP1 ITGA11 JAG1 JAZF1 JCHAIN KCND3 KCNN2 KLF9 KLHL24 KLHL29 KRT18 KRT34 KRT6B LGALSL LIN7A LMCD1 LRRN3 LUM MAMDC2 MEST MFAP5 MGP MKX MME MTHFD2 MYLIP NNMT NTN4 NUAK1 NUPR1 OLFML3 OLR1 OSR1 OSR2 P4HA1 PCK2 PDE1C PDE5A PDGFD PEAR1 PLAC8 PLEKHH2 PLPPR4 PLXNC1 PRELP PRICKLE1 PSAT1 PSG4 PSPH PTPRQ PTX3 RARB RASGRP3 RASL11A RDH10 RGCC RHOBTB3 RIPOR2 RNF41 RPS6KA2 SAMD5 SBSPON SCN9A SDC2 SEMA3B SERPINF1 SERTAD4 SLC16A4 SLC25A23 SLC27A2 SLC2A12 SLC6A9 SLIT3 SMPDL3A SNAPC1 SRGN STAC STXBP6 SULF1 SULF2 SYNGR2 SYNPO2 SYPL2 TCP11L2 TGFB2 TINAGL1 TMEM130 TMTC2 TNFRSF11B TOX TPD52L1 TRAM1 TRIB3 TTC39C TUFT1 TXNIP UBA7 UGCG USP53 VAMP5 VLDLR VSIR WARS1 WFDC1 WNT2 YPEL3 ZNF277

Column: 10545_2016_9930_MOESM1_ESM.docx-2-Genes_with_increased_expression_after_C10_treatment_3
Caption: normalised to two housekeeping genes, B2M and BACT. Primer sequences are provided in Table **S1**  (DOCX 404 kb)
Genes (382): ABHD2 ABLIM3 ACADVL ADGRL4 AFG2A AJAP1 AK5 ALG10 ANGPTL4 ANKRD10 ANKRD36 ANLN ANP32E ANPEP APCDD1L ARHGAP11A ARHGAP11B ASF1B ASPM ATAD2 ATAD5 AUNIP AURKA AURKB B4GALNT1 BIRC5 BLM BORA BRCA2 BRIP1 BUB1 C18orf54 C5orf34 CAMK1G CCDC18 CCNA2 CCNB1 CCNB2 CCND1 CCNE1 CCNE2 CCNF CDC20 CDC25A CDC25C CDC45 CDC6 CDCA2 CDCA3 CDCA7 CDCA8 CDK1 CDT1 CENPA CENPE CENPF CENPH CENPI CENPK CENPM CENPN CENPO CENPP CENPQ CENPW CEP128 CEP152 CEP55 CEP85 CHAF1A CHAF1B CHRNA5 CIP2A CKAP2 CKAP2L CKAP5 CLSPN CNIH2 CORO2B CPAP CPT1A CREB3L2 CRLF1 CSPG4 DBF4 DBF4B DCBLD2 DCLRE1B DEPDC1 DEPDC7 DIAPH3 DLGAP5 DLL4 DLX2 DNA2 DNMBP DNMT1 DOP1B DSCC1 DSN1 DTL DYNC1H1 E2F1 E2F7 E2F8 ECT2 ENC1 ENPP1 ERCC6L ESM1 ESPL1 ETV1 ETV4 EXO1 EXOSC9 EZH2 FAM111B FAM180A FANCA FANCD2 FANCG FANCI FANCM FBN1 FBXO43 FBXO5 FGF5 FIGNL1 FIRRM FOSL1 FOXM1 FOXRED2 FZD8 G0S2 GAL GAS2L3 GEM GEN1 GINS1 GINS2 GINS4 GJC1 GLA GLYATL2 GMNN GPR137C GPR3 GPSM2 GREM2 GTSE1 H1-1 H1-5 H2AC13 H2AC15 H2AC17 H2AC21 H2AC4 H2AC8 H2AX H2BC3 H2BC9 H3C1 H3C13 H3C2 H3C7 H3C8 H4C2 H4C4 H4C5 H4C6 HAS2 HASPIN HAUS6 HAUS8 HELLS HERC3 HIP1 HJURP HMGA1 HMGA2 HMMR HMOX1 HROB HS3ST3A1 HSPA9 IL13RA2 INCENP INSYN2B IQGAP3 ITGA2 ITGA6 ITGB3 KCNQ5 KIAA1549L KIF11 KIF14 KIF15 KIF18A KIF18B KIF20A KIF20B KIF22 KIF23 KIF24 KIF2C KIF4A KIF4B KIFC1 KLF10 KLF11 KNL1 KNSTRN KNTC1 LIN9 LMNB1 LMNB2 LPXN LRRC15 LTBP2 MAD2L1 MASTL MCM10 MCM3 MCM4 MCM5 MCM7 MCM8 MELK MET MIS18A MKI67 MMP1 MMP16 MND1 MOXD1 MSH5 MT1G MTFR2 MYO10 NAV2 NBPF10 NCAPD3 NCAPG NCAPG2 NCAPH NDC80 NEIL3 NEK2 NEMP1 NETO2 NR2C2AP NRIP3 NSD2 NT5E NUF2 NUP188 NUP205 NUSAP1 OIP5 OLFML2B PARP2 PBK PCDH10 PCNA PDK3 PDK4 PHKA1 PHLDA1 PIMREG PKIA PLAU PLEK2 PLIN2 PLK1 PLK4 PLPP4 PMAIP1 POLA1 POLA2 POLE POLE2 POLQ POPDC3 PPP2R3A PRC1 PRIM1 PRKDC PRR11 PSMC3IP PSMD3 PTPRN PTTG1 PXN RAD51AP1 RAD54B RAD54L RBL1 REEP4 RFC3 RFWD3 RFX8 RGMB RGS4 RNASEH2A RTKN2 RTL3 RTTN RUMY1 RUMY3 RUMY4 SACK1D SCARA3 SCML2 SCUBE3 SEMA7A SGO1 SGO2 SHCBP1 SIPA1L3 SKA1 SKA3 SLC16A14 SLC20A1 SMC1A SMC2 SMC4 SPC24 SPC25 SPDL1 SPHKAP SPOCK1 SPRY2 SPRY4 SRPX2 ST6GAL2 STIL STRIP2 SUV39H2 SYTL5 TACC3 TACR1 TDP1 TEX30 TFPI2 TICRR TIMELESS TJP2 TMEM158 TMPO TNC TNFAIP6 TNFRSF21 TOP2A TOPBP1 TPX2 TRIP13 TRNP1 TROAP TRPA1 TSPAN13 TTF2 TTK UBALD2 UBE2C UBE2T UHRF1 VCAN VEPH1 WDHD1 WDR62 WDR76 XRCC2 XYLT1 ZNF100 ZNF107 ZNF367 ZNF43 ZNF714 ZNF724 ZNF738 ZWILCH ZWINT
